Paper: PMC8423624
Gene lists read by software from the paper's tables and supplementary files (Rummagene). Names were converted to human gene symbols, whatever the organism studied; row order is not kept.

Column: 41588_2021_914_MOESM4_ESM.xlsx-Suppl_Tab_9-Unnamed_6
Caption: Supplementary Tables 7, 9–15, 23 and 25. Supplementary Table 7. Bowfin sex-biased CDSs and gene annotations. Supplementary Table 9. MHC region genes in bowfin, human and zebrafish. Supplementary Table 10. Spotted gar MHC genes. Supplementary Table 11. MHC sequence accession identifiers. Supplementary Table 12. Immunoglobulin heavy chain (IgH) sequence accession identifiers. Supplementary Table 13. Immunoglobulin light chain (IgL) sequence accession identifiers. Supplementary Table 14. TCR sequence accession identifiers. Supplementary Table 15. Bowfin TLRs. Supplementary Table 23. Location of human VISTA enhancers in bowfin OCRs. Supplementary Table 25. Developmental patterning genes used for fin transcriptome PCA
Genes (67): AIF1 ATF6B BRD2 C4A C4B CFB CLIC1 COL11A2 CSNK2B CYP21A2 DAXX DDAH2 DHX16 EHMT2 GPSM3 HFE HLA-A HLA-B HLA-C HLA-DMA HLA-DMB HLA-DOA HLA-DOB HLA-DPA1 HLA-DPB1 HLA-DQA1 HLA-DQA2 HLA-DQB1 HLA-DQB2 HLA-DRA HLA-DRB1 HLA-DRB5 HLA-E HLA-F HLA-G HSD17B8 KIFC1 LY6G6C MICA MICB MSH5 NELFE NOTCH4 NRM PBX2 PHF1 PPT2 PRRC2A PRRT1 PSMB8 PSMB9 RGL2 RING1 RNF5 RPS18 RXRB SKIC2 SLC39A7 SLC44A4 SYNGAP1 TAP1 TAP2 TAPBP TNXB VPS52 ZBTB12 ZBTB22
